Source: Rummagene, which extracts columns of genes from supplementary tables. Genes are given as human symbols even where the study used another organism, and not in the table's order.

Genes (11): CPSF2 CPSF3 CPSF6 CSTF1 CSTF2 CSTF2T CSTF3 FIP1L1 NUDT21 PCF11 WDR33
Column: fgene-13-928862.nxml--Gene_symbol
Caption: (Figure 4E). APAview showed interesting correlations between PCM1 and 11 cleavage and polyadenylation factors (**Table 2**)  Gene expression correlation between PCM1 and APA regulatory factors in AMLCPSF2CPSF3CPSF6CSTF1CSTF2CSTF3PCF11CSTF2TWDR33FIP1L1NUDT21

Paper: PMC9411867
